Source: Rummagene, which extracts columns of genes from supplementary tables. Genes are given as human symbols even where the study used another organism, and not in the table's order.

Genes (5): RPS17 RPS19 RPS20 RPS23 RPS24
Column: DT-054-D5DT00097A-s001.pdf-0-Pg

Paper: PMC12039317
